Paper: PMC10023667
Gene lists read by software from the paper's tables and supplementary files (Rummagene). Names were converted to human gene symbols, whatever the organism studied; row order is not kept.

Column: 41467_2023_37246_MOESM5_ESM.xlsx-fig2c-gene
Genes (25): SLC18A2, HTR1D, HTR3D, ALDH1A1, AANAT, HTR3A, HTR6, HTR5A, HTR1F, MAOA, HTR1A, DDC, HTR4, TPH2, TPH1, HTR2C, SLC6A4, HTR2A, HTR7, HTR1B, MAOB, SLC18A1, SLC29A4, HTR3B, HTR2B

Column: 41467_2023_37246_MOESM5_ESM.xlsx-figS3-Gene
Genes (15): GRM4, GABRR3, CHAT, CHRNA1, NTS, ADRA2C, TH, SLC6A2, GLRA1, PNMT, GRIA4, GABRQ, SLC18A2, GLRA2, DRD2
